Paper: PMC12134042
Gene lists read by software from the paper's tables and supplementary files (Rummagene). Names were converted to human gene symbols, whatever the organism studied; row order is not kept.

Column: 10142_2025_1628_MOESM7_ESM.xlsx-Sheet_1-Unnamed_1
Genes (614): CCDC110, NKAIN2, MYPN, METTL18, DTL, SMIM8, P2RY14, RFPL4A, LOC107987372, GALNT17, POMK, SPDYC, MDM4, CC2D2A, ATP5MG, RIMOC1, APLN, HSF2BP, CRHR2, TPPP3, H1-10, HLA-B, LGI2, MSRA, CNFN, MAFB, BLK, GSTP1, SLC45A3, DTNB, KCNN3, BRD2, MYO18A, TIMM8B, NYNRIN, ZNF609, FCRL2, YJEFN3, SARDH, CTSV, ZGLP1, IL4, BTF3, CHRNB3, WSB1, MAGEB10, PDRG1, FCRL1, SPX, PPP1R14C, CRACR2A, PFKFB3, TSHZ3, TCEAL8, FIGNL2, NGRN, OST4, CHST1, FRMD7, SERF2, GTF2I, PTRHD1, COL6A3, COA3, MRPL57, GBP7, WDR19, IFTAP, GOLGA8R, AP2A2, ADPRHL1, RXFP4, ATAT1, ZNHIT2, PROS1, BOLA1, RPLP2, ESPNL, CA8, KBTBD6, DES, ZNF771, NDUFS8, GBP2, BICRA, KBTBD12, TTC7B, SMIM30, PDZK1, NAALADL1, SOS1, UQCRQ, HYAL3, TSPEAR, SLC39A3, SLC16A6, ATR, SNRPE, SELENOM, ARPC4-TTLL3, ALDH1A1, MARCO, GPR39, POTEJ, NEK3, VPS9D1, KLF17, JADE3, KCNQ4, APOBEC3A_B, MAPK8IP3, MNMIP1, COLEC11, C1QTNF6, ETV2, SFT2D2, C22orf31, DUSP18, PRRT2, STIMATE-MUSTN1, KLF15, PRPH2, ZNF445, MYCL, TPK1, GRAMD1A, PLEKHG5, GUCY1A2, TGFBR3L, CLEC17A, DMRTC2, ADAMTS3, SHOC1, TSEN34, MTF1, DOCK3, ICAM5, RPL32, HIPK2, HAS1, S100A10, RAB6C, TCEAL4, PRDM10, SSH1, ABCC2, UGT2B11, SLFN12L, UGT3A2, CXorf65, OLFM2, SCIN, TMEM236, ZNF169, STRIP2, PPP1R3B, ATF3, NRG1, MAFF, RPS9, EVA1B, SFN, MEFV, NDUFB9, BCO2, ATXN7, HDC, TUBA3D, APOA2, EPS8L3, RPL10, WNT8B, RNASE2, CBR1, C1QB, ASGR1, TSTD1, CDH18, TAF13, SLCO4A1, VANGL2, CLEC3B, NUDCD3, SNRPD1, NR2E1, RAB3C, FAM236C, SEZ6, LOXL4, LOC100996709, SLC2A3, TARP, MCTP2, CLDN20, NSUN5, RGS13, ZNF16, ATP5MC2, GTF2H2, CEP290, ENTHD1, PLXNA3, CPSF3, ZKSCAN3, PRKG2, ACTL10, TAC4, MED12, KCNJ1, OLIG2, EML5, GABRB3, RPL39L, MS4A2, SEMA6D, QRICH2, DHX36, LCA5, C1QC, THBS1, PNMA8A, TAS2R5, WNT4, SSC5D, OLIG1, BAG6, NPTX1, CACNG6, IDO1, FOXK1, FKBP5, COMMD6, DYNAP, TBX15, IL40, CACNA2D3, CCSER1, FXYD7, UQCRFS1, PARP4, NOG, PEX39, RPL23, ZNF367, VAMP8, LRRK2, TRAPPC10, IKBKG, DMAC1, LURAP1, ARSG, ASH1L, KRT81, CACNA1A, RSKR, BORCS8-MEF2B, LOC107987462, COL2A1, SLC2A14, FILIP1, MAP3K8, ZNF823, TSHZ2, PRR5-ARHGAP8, TOMM7, CPA5, CIAO2A, TMEM231, PLD4, CNTNAP5, MRPL43, PHF5A, CA6, GADD45GIP1, NOTUM, MTLN, CST3, GABRR3, SPG11, GCDH, ZNF214, UBD, MGST1, SLC12A8, C22orf42, C11orf96, WDR47, BOC, MRPL36, BTBD16, SPDYE2, ABCA1, OSBPL10, MAP3K9, C15orf61, LOC107987269, BCAT1, ZNF419, AQP8, MKNK1, GNL3L, GPR3, STK32B, SELENOW, HINT1, FCER2, CPLX1, RPL36, SAP30, HELB, ZNF623, UVSSA, ZBTB24, TUBD1, PCCA, PLXNA4, PER1, PRR5, DOCK4, NNAT, ABHD1, AANAT, PLEKHG4B, TEAD2, GPR155, WDR81, PLEKHG2, PAPPA2, NABP1, TMEM132D, RPL34, ATG10, RNASE3, RPL26L1, GDF15, PTGDR2, ADGRF1, ASB18, DMD, ACADL, TMED8, IRAK3, GLTPD2, SPATC1L, PLEKHH3, EFNB1, MAML1, RPP25L, FCER1A, CDKL4, TMEM269, KMT2D, PCDH8, LRCOL1, LOC107986837, MRFAP1L1, BCAS4, ACSL1, SAMD13, PACRG, TNFAIP3, BTBD18, CAPN9, PGA5, RPL37A, SETD1B, PRRG3, TMSB4X, TNFRSF13C, ZDHHC1, NAPEPLD, CANX, GPC3, MGRN1, RDH16, AGPAT1, FCN2, MYH10, PLEKHA7, EIF3CL, SALL4, CMIP, TMED3, PCP2, ZRSR2, SLC36A1, CEP131, SLC44A5, CRX, WIF1, RHNO1, ZNF655, SOX6, CD52, RXFP2, RNASEH2C, UQCC6, ITIH4, TMEM198, DPM3, MORN1, SOCS3, SETBP1, CCNQ, FABP6, DDN, PGC, NOMO2, CPNE9, AKAP12, EID2, NRXN2, APBB2, ZGRF1, CD200R1L, NGB, GPR173, CSAD, ZNF587, ARHGEF35, MAP3K7CL, TSPAN12, EVI2A, SYCE1, LEPROTL1, TVP23C-CDRT4, MINAR1, TMEM150C, TRIM9, CRK, H3C2, KRT86, LUM, FAM50B, EFCAB8, LRRC37A3, NFKBIZ, RPS15A, ENPP5, D2HGDH, ETS2, TSPOAP1, GDF10, HS6ST3, RFPL4AL1, NICOL1, CNGB1, NEK5, CCIN, FZD2, CCDC188, OTOGL, PCBD2, NEURL1B, SLPI, THOC3, MID1, NBPF3, PRSS8, NAIP, IMP3, CCNL1, CEP15, EMX1, DYTN, ST6GALNAC5, RLN2, OCIAD2, ATP8B3, COXFA4, CCZ1B, NIBAN3, MGAM, CLASRP, PPP1R12B, WASF3, NPW, RFPL2, SEC31B, MEIG1, JMJD6, WDR72, FAM81B, SDHAF1, BAIAP2L1, CAMK1G, VWCE, TDRD10, RPH3AL, NDNF, TMEM141, POU3F2, PIGK, KXD1, RPL26, SLC4A11, ZNF611, DNAH9, SEC16A, NOTCH2NLC, TNRC6A, MATCAP2, NDUFB8, DUSP23, CREG2, DYSF, TMEM160, SNRPC, MESP1, LOC107987171, FGF14, NCR3LG1, SYBU, RNASE6, GSTO2, ADAM9, ZNF285, FCRL5, TMEM117, PADI4, CPB2, CASP5, ABCA2, VPS13B, BTBD19, KLHDC8A, SAC3D1, ARID5B, CDH20, KIF25, ADCY10, TPSG1, XKRX, LENG8, TMEM81, JAK3, OLFML2B, FLACC1, PAX5, CLCN6, ADGRL2, TSKU, HHIP, NTRK1, ESRP1, IER3, RPS6KL1, TERT, ZBTB8A, RPL15, COPRS, CRIP1, RPS19BP1, LYPD6B, SLC11A1, NCOR2, RPS3A, ANKS1A, SLIRP, CCDC63, MYO10, PLA2G2C, ANGPTL1, NPIPB8, PLEKHG6, FOSL1, ATP9A, CHN1, SLCO2B1, IL27, SCGB3A1, CFAP299, TBC1D3E, EYA1, PFDN4, HCAR1, ADRB2, CYSLTR2, LIMK2, CR2, OCEL1, GATAD2B, SI, RNASE4, NACA2, SH3PXD2B, NAV3, PIF1, C19orf85, PROSER3, ADGRB3, NSUN7, LOC112268070, EDDM3A, GPR63, GBP5, EGFR, TRIM7, CD22, EFCAB6, FABP7, POLR2J3, KCNAB3, ABR, RPS21, ARAP2, PKP2, CAMK1, PROKR2, BTBD8, ZNF66, MRPL17, TCP11L2, FAM43A
